Paper: PMC12528513
Gene lists read by software from the paper's tables and supplementary files (Rummagene). Names were converted to human gene symbols, whatever the organism studied; row order is not kept.

Column: 12672_2025_3763_MOESM1_ESM.docx-0-Gene_Symbol
Genes (100): PSMC4, WASL, EPAS1, XIAP, TRIM72, MAPK1, BLVRA, NGF, ARHGEF11, PPARG, BCAR3, INPPL1, FOXO4, PTPN3, MYC, INSR, PPP1CB, GLP1R, ATF7, GRK2, MTCL2, MTOR, NR0B2, IGF1R, APPL1, NAMPT, ACTR3, PTPN1, BAIAP2L1, GRB2, CEBPB, AKT1, IGF1, SRC, PDPK1, NOS3, IRS1, PIK3R1, PTEN, RPS6KB1, CRP, ACP1, PRKCA, FUT7, ADIPOQ, CERK, PRKCZ, TSC2, GSK3B, MAPK10, G6PC1, JAK1, JAK2, SLC2A1, IRS2, PIK3CB, MAPK14, FABP4, PIK3CD, AKT2, MAPK3, RETN, RAF1, INS, UBE3A, CASK, SLC29A3, GAN, MAPK8, SOCS3, SHC1, SLC2A4, FOXO1, SORBS1, SGTA, SIRT3, PTS, PTPN2, GCK, PRKAA2, GCG, FOXP2, SH2B1, PPP1R12A, PDK4, PIK3CA, IGFBP1, TNF, SIRT1, TP53, DOK1, C1QL3, IL6, H2AX, KBTBD2, EIF2AK2, GRB10, ARFRP1, RHEB, PIK3CG
